Source: Rummagene, which extracts columns of genes from supplementary tables. Genes are given as human symbols even where the study used another organism, and not in the table's order.

Genes (470): RASGRP4, RPL14, RPL36, H3C10, UBXN8, IFNAR2, ACTB, MT-CYB, SCARB2, GSTZ1, RPL35, NCF1, AIFM1, NAMPT, EEF1AKMT2, ASPSCR1, PRKCD, POFUT4, CSF3R, RPL27, MED11, UBE2M, TRMT1, TSEN54, ZNF682, PARVB, SVBP, RPL18A, ZFP36L2, GFPT2, STAG3, ADGRG5, MT-CO3, OAS1, RPL12, ASGR1, ZNF414, SULF2, SLC7A7, MEF2A, FCRL6, TET1, CDT1, NIPA2, FABP5, MARCKS, LAT2, GNB4, BCL2A1, OPN3, SULT1A1, PPP1R3F, ZNF276, FBXL22, NUP188, RASSF4, PELI1, EEPD1, NDUFA11, ARID3A, ZEB1, HLA-DRB1, RPS28, SLC31A2, EEF1B2, CALHM6, RFFL, RPL13, GALNT7, GBP2, ZDHHC1, RPS29, DST, CEP70, CHST15, RPLP1, HLA-E, APAF1, RPL10, H3C7, NACA, RPLP0, BATF3, MPG, COTL1, GNLY, PFDN5, RAD18, PDCD1, LRRC8B, LGALS9, DUSP2, WARS1, DYNC2I2, ACTG1, EEF1D, ZNRF2, MT-ATP6, RPL26, MAML3, RPL37A, DUSP1, FOS, SLC25A19, STAG2, CCR1, NR4A3, DTYMK, FGFBP2, ORC5, COMMD8, HAPLN3, RPL29, RASGRP2, RPL37, STAM, RACK1, DOCK5, ABCD4, PDP1, SAT1, RPS9, RPS3, GRN, RPS14, DCBLD1, CCL4, MT-ND4L, PTGER2, KIF19, RPL3, CAPRIN2, IFI30, SYPL1, ATP5F1E, RBBP8, RPL7A, PMAIP1, TLR7, RPS18, GPR107, RPL18, ISG15, LGALS3, IRF8, SLC11A1, CST3, PHACTR1, LST1, SECTM1, MOSPD3, RPS7, MT-CO1, SELENOH, CTLA4, PSMD12, SLC24A4, CALM1, TOX2, MYBL1, MT-ND3, RPL21, KBTBD8, MT-CO2, PLBD1, WDTC1, ATL3, TKT, RGCC, SLC25A28, CCDC50, CFP, NKG7, BASP1, CFL1, CNN2, TSHZ2, ELMO1, CLEC7A, FAU, PRDX1, HLA-C, RPS15A, PFN1, TNFAIP2, EGR1, RPL23A, ITM2A, SEMA4A, ATL1, BLVRA, FCGR2A, RPL28, POU2F2, CTSZ, CNNM3, CFD, HAUS1, TPT1, ROGDI, MCTP1, RPS26, PROK2, SPI1, LGALS8, TMEM14C, TENT5C, NAPRT, RPL30, RGS1, ARL4A, CRYBG1, CD52, AIF1, RPS13, GPR183, AP1S2, RREB1, EVI2B, RPL9, ETV6, SPART, SIGLEC10, CSF2RA, LGALS2, ZFHX3, RPS2, HLA-DRA, TMSB4X, PPM1G, CYREN, FTL, CMTM7, KIAA0232, RPS6, SNTA1, ACTA2, HLA-A, MT-ND1, PRMT2IP, GMDS, CD4, PLSCR1, HMGB3, PLEKHG3, PTMS, SIRPG, CEBPD, DDX21, NOP10, APMAP, CCL5, DEK, ABCA1, TBXAS1, NAP1L1, H2BC3, EDARADD, PRAM1, CYBB, ADISSP, FAM120AOS, CPPED1, RPS23, TIGIT, KIF13A, RPL19, GBP4, CD8B, UBL7, HLA-DMA, RPL24, TMEM176A, CPNE5, DROSHA, TTC38, KDSR, SMS, JCHAIN, KDM6B, FAM169A, RPL5, TYMP, UBA52, CCDC141, SGK1, GM2A, P2RX1, MAF, UBE2E2, ZBTB18, MAP4K3, NUFIP1, HEG1, TP53I11, ZNF227, IZUMO4, RPS24, SH3BGRL3, LILRA2, ALDH2, NBPF10, RPL39, RPS16, RPL38, CES1, MT-ATP8, S100A4, RPL32, B2M, DNMT1, PTRH2, GAPDH, MKI67, RPS21, CYP27A1, HTD2, SOX13, FOSB, DNPH1, HHEX, RPS19, NDUFA7, KYNU, OSTM1, MCUB, CLMN, RPS27, DUSP6, GZMK, DHFR, TBC1D20, FKBP3, MT-ND4, ZDBF2, SURF2, COL6A2, ATP13A2, CENPW, C5AR1, SLC37A4, LEPROTL1, PHACTR2, DIMT1, TLR2, C19orf38, CIMAP1B, BRI3, RAB32, RAB11FIP5, LRRC25, KLRD1, RPS4X, TPX2, HLA-B, CDA, TPRA1, SERPINA1, RPS12, GNG5, RPS25, PLD4, KPNA2, TTC9, RPL6, RTP5, PRSS23, LILRB1, RPS8, HLA-DQB1, PTMA, RPL34, BICD1, ATP6V1A, MZB1, SPATS2, ENTPD1, CPNE2, HCK, MRPS12, ARHGDIB, HMOX1, HIVEP1, S1PR4, GZMH, PTCH1, SIRPB1, RPS15, DENND1B, HACD1, NFKBIZ, RPS3A, LTA4H, NINJ2, RPL22, BICRA, PTGDS, PRF1, C1orf21, S100A6, PLXNB2, HLA-DRB5, TIMP2, IFITM1, RPS27A, EIF1, PER1, RPL8, RPL11, MS4A6A, SPG11, SLC25A29, IFIT3, RPL10A, LILRA1, MCM5, PRPF38A, HK3, RGS3, TATDN1, AP3B1, RPL35A, FTH1, RPSA, RPL15, H3-3B, ZNF683, RPL41, TSPYL2, CD86, PRDM8, CYSLTR1, PECAM1, S100A11, PPP1R14A, XPOT, RPS5, CX3CR1, EFHD2, LMO2, UNC119, ZFP36, CTSS, ITGAX, TRMT61B, PPIA, RPLP2, TMSB10, GZMB, TBX21, RMP64, TALDO1, NR4A2, SOCS3, CD74, LILRB2, SDCCAG8, MTMR11, ATF3, CSF1R, IGSF6, EEF1A1, PILRA, FCGRT, PIM2, MAFB, RGS10, TNFSF13B, NMUR1, CAMKK2
Column: 41467_2022_30861_MOESM4_ESM.xlsx-Figure_5-FeatureName

Genes (317): SKP1, UBA52, RPL35, RPL14, HNRNPA1, SH3BGRL3, HSP90AB1, PSMB9, ARL6IP5, RPL7, H3-3B, EDF1, RPL11, CORO1A, CCL5, COX6B1, MT-ND5, RPL10A, RPS2, FYB1, MT-CO2, EIF3E, HINT1, MT-CO1, MT-ND4, RPS4Y1, TMA7, ITGB2, RPL36, RAC2, YWHAZ, VIM, GYPC, EIF3G, ATP5MC2, RPS29, PRR13, SELL, HNRNPA0, UXT, IL32, CD3D, FOS, COX5B, IFITM2, B2M, ATP6V1G1, DAZAP2, SLC25A3, RPL12, NACA, MT-ND3, HLA-DPA1, HLA-E, BTG1, NDUFA1, ARPC3, RPS7, KLF6, LITAF, IFITM1, CST7, NKG7, CNN2, NME2, RPL19, HLA-A, RPL23, TRIR, RPS18, SUMO2, RPS28, RPS9, RPL7A, LDHB, EIF3L, EEF1B2, KLF2, OAZ1, SON, FXYD5, TMSB10, RPS24, HMGN2, EIF4B, SRP14, RPL9, HMGN1, MZT2B, LSP1, EIF3F, CD3G, RPL39, MT-ND4L, TPT1, RACK1, ELOB, CFL1, PFN1, RPL17, NOSIP, CIRBP, COX4I1, RPS15, COX6C, RPL35A, SARAF, RPS4X, PLAAT4, COTL1, RPL8, RPL31, RPL37A, C12orf57, CD99, RPS11, NPM1, TPM3, RPL24, RPL36A, BTF3, ANP32B, RPS26, HLA-DPB1, MT-ATP6, RPL15, GABARAP, RPL3, FTH1, ATP5ME, GUK1, TXNIP, SLC25A6, ATP5MG, SEC61B, TMSB4X, RPS6, TOMM7, CXCR4, NFKBIA, CLIC1, RPLP2, RPL13A, COX7C, RPS14, PPIB, HNRNPA2B1, ARF1, MYL12A, PNRC1, OST4, RPS8, RPL22, PABPC1, RPL38, HNRNPDL, PTPRC, SRSF7, SRGN, NOP53, RPS21, H3-3A, RPL18, RPSA, SUB1, SSR2, RPL4, ARHGDIB, DDX5, RPS25, CAPZB, LY6E, NDUFB11, YBX1, HLA-B, LTB, RPL27, APRT, PPIA, UQCRH, ZFP36, RPL26, RPL32, CD3E, TLE5, RPS23, PCBP1, JUNB, RPS20, IER2, HMGB1, RPL30, CYBA, SOD1, CHCHD2, RPL34, COXFA4, CD48, UBB, DUSP1, AHNAK, RPL27A, PSME1, RPL18A, SERP1, ALDOA, ATP5F1D, CD69, MT-CO3, CD8A, RPL10, PTMA, EVL, HLA-C, UQCR11, PPDPF, RPS19, SMDT1, RPS3A, RPS15A, MYL12B, ARPC2, RPL41, GPSM3, PFDN5, H4C3, MT-CYB, RPS16, EIF3K, PPP1R15A, CD8B, GAPDH, CTSW, ACTB, ATP5MK, COX6A1, LIMD2, GNLY, IL7R, HIGD2A, GMFG, LEPROTL1, EIF1, ERP29, SNRPD2, RPL28, LCK, RPL13, RPS12, YWHAB, HCST, CCNI, DUSP2, EEF2, ATP5F1E, LAPTM5, ITM2B, HSPA8, UBC, MYL6, DNAJB1, COMMD6, CD52, GSTK1, CD74, MT-ND1, FAU, RPS27, S100A4, SLC25A5, S100A10, RPS3, EMP3, CALM2, TAGLN2, UBE2D3, RPL36AL, EEF1D, RPL23A, HSP90AA1, CNBP, UCP2, GZMK, TNFAIP3, UQCRB, RPL29, RPLP1, RPL5, ANXA1, RHOA, MT-ATP8, FTL, COX7A2, RPS27A, SERF2, EEF1A1, SSR4, JUN, RBM3, CD37, ACTG1, TSC22D3, EIF3H, RPS5, RPL21, CALM1, RPL6, RPL37, RPS13, CD7, RPLP0, SRSF5, UBL5, MIF, MT-ND2, S100A6, ZFP36L2
Column: 41467_2022_30861_MOESM4_ESM.xlsx-Figure_5-FeatureName_1

Genes (58): HCK, FCGRT, ITM2A, TIGIT, ZFHX3, CDA, CX3CR1, SULT1A1, HMOX1, FKBP3, SPI1, KYNU, SMS, SLC11A1, GZMK, NR4A3, PLD4, HLA-DMA, TBXAS1, GNB4, MS4A6A, GZMB, LST1, PRSS23, TKT, HK3, NKG7, COL6A2, GZMH, NAPRT, LGALS9, MAF, LRRC25, MARCKS, NBPF10, PRAM1, LILRB2, IGSF6, POU2F2, CRYBG1, CCDC50, PIM2, ZNF683, STAM, KLRD1, PROK2, HLA-DQB1, RAB32, GPR183, EEPD1, LGALS3, COTL1, PILRA, FGFBP2, HAPLN3, SLC7A7, HHEX, CD4
Column: 41467_2022_30861_MOESM4_ESM.xlsx-Supplementary_Figure_5-FeatureName

Genes (60): KPNA2, LILRB1, IRF8, FCGR2A, ZBTB18, OPN3, NIPA2, ORC5, TNFSF13B, TRMT1, NOP10, DHFR, TNFAIP2, CFP, ZDBF2, TMEM14C, ZDHHC1, ATF3, JCHAIN, ATP6V1A, CD74, ALDH2, CALHM6, KBTBD8, TSPYL2, TSHZ2, CYBB, RGCC, TET1, OSTM1, CTSS, TMEM176A, IZUMO4, CENPW, EGR1, GSTZ1, P2RX1, GMDS, NDUFA7, IFNAR2, CIMAP1B, SOCS3, UNC119, MAML3, APMAP, SECTM1, HLA-DRA, ISG15, SYPL1, PRF1, KIF13A, PRMT2IP, CCL4, CTLA4, CFD, MKI67, SIRPB1, KDSR, ZEB1, PRDX1
Column: 41467_2022_30861_MOESM4_ESM.xlsx-Supplementary_Figure_5-FeatureName_1

Genes (57): LILRA2, PTMS, NAP1L1, COMMD8, CDT1, SNTA1, MED11, SLC31A2, AP1S2, ASPSCR1, FABP5, CHST15, UBL7, ARID3A, PHACTR1, CD8B, MYBL1, LRRC8B, GNLY, MZB1, IFI30, FOSB, SURF2, S1PR4, MCM5, CYREN, PHACTR2, DUSP2, ARL4A, BRI3, ABCD4, PMAIP1, C5AR1, PLSCR1, CNN2, UBE2E2, ADGRG5, NINJ2, DEK, GRN, PLXNB2, GBP2, DYNC2I2, SGK1, PTCH1, SIRPG, ZNF276, BASP1, PPP1R14A, NAMPT, ASGR1, CPNE2, AIFM1, BLVRA, APAF1, LMO2, TLR2
Column: 41467_2022_30861_MOESM4_ESM.xlsx-Supplementary_Figure_5-FeatureName_2

Genes (58): SCARB2, ATP13A2, PRKCD, MCTP1, DUSP6, NFKBIZ, SPATS2, SULF2, SPG11, ELMO1, RASGRP4, DOCK5, TBX21, GNG5, UBE2M, PER1, RGS1, DENND1B, TTC9, TATDN1, TALDO1, ACTG1, MEF2A, GBP4, RTP5, CSF3R, ZFP36, TOX2, LTA4H, SPART, PELI1, FAM120AOS, NR4A2, RASSF4, MAFB, H3C10, DST, CTSZ, LEPROTL1, RASGRP2, ZNF682, ATL1, HLA-DRB5, CPNE5, EFHD2, OAS1, RFFL, XPOT, SAT1, TLR7, GFPT2, RAB11FIP5, HMGB3, MRPS12, IFIT3, C1orf21, PARVB, DIMT1
Column: 41467_2022_30861_MOESM4_ESM.xlsx-Supplementary_Figure_5-FeatureName_3

Genes (58): H2BC3, ABCA1, PTGER2, WARS1, ZNF227, ETV6, CYSLTR1, TTC38, BATF3, SLC25A29, NCF1, EEF1AKMT2, DDX21, PRDM8, SLC25A19, CEP70, PPP1R3F, MTMR11, CCDC141, PRPF38A, DROSHA, H3C7, TIMP2, ITGAX, CLMN, RGS3, SLC24A4, CYP27A1, SEMA4A, ROGDI, CST3, FOS, ENTPD1, EDARADD, DUSP1, PLEKHG3, FAM169A, CMTM7, CSF2RA, PDCD1, DNMT1, SVBP, PTRH2, HEG1, LILRA1, FCRL6, SLC37A4, RMP64, RGS10, TPX2, SIGLEC10, HACD1, CCR1, PPM1G, NDUFA11, BCL2A1, EVI2B, HLA-DRB1
Column: 41467_2022_30861_MOESM4_ESM.xlsx-Supplementary_Figure_5-FeatureName_4

Genes (61): AIF1, PTGDS, SDCCAG8, RAD18, MPG, CD86, FBXL22, HTD2, DTYMK, WDTC1, SERPINA1, TSEN54, CPPED1, TRMT61B, BICRA, ADISSP, TBC1D20, AP3B1, PDP1, KIAA0232, RBBP8, CAPRIN2, CEBPD, CAMKK2, LAT2, MAP4K3, NUFIP1, FTH1, DCBLD1, CLEC7A, HIVEP1, ATL3, KIF19, STAG3, C19orf38, ZNRF2, HAUS1, PSMD12, GM2A, TENT5C, GPR107, NUP188, DNPH1, LGALS8, RREB1, NMUR1, TYMP, UBXN8, CSF1R, ZNF414, CNNM3, ACTA2, PECAM1, S100A11, BICD1, TPRA1, SELENOH, CES1, LGALS2, TP53I11, SOX13
Column: 41467_2022_30861_MOESM4_ESM.xlsx-Supplementary_Figure_5-FeatureName_5

Genes (60): RPL41, RPS8, TMSB4X, RPL29, MCUB, GALNT7, RPL13, MT-CO2, TMSB10, RPL14, ACTB, RPL39, RPL30, CCL5, STAG2, RPS21, RPS26, MT-ATP8, RPL18A, FAU, RPS4X, RPS18, SLC25A28, RPS27, RPL28, RPS12, RPL32, HLA-B, POFUT4, RPS3, RPL35A, RPS15A, RPS29, RPL10, MT-CO3, MT-CO1, RPL37, RPS23, RPS19, RPL34, RPLP1, KDM6B, RPS28, RPS24, MOSPD3, B2M, MT-CYB, RPS14, EEF1A1, RPL11, RPL6, RPS15, PLBD1, RPL7A, MT-ND3, HLA-C, RPL26, RPS7, RPL19, RPS27A
Column: 41467_2022_30861_MOESM4_ESM.xlsx-Supplementary_Figure_5-FeatureName_6

Genes (58): IFITM1, RPL37A, RPSA, S100A4, ZFP36L2, MT-ATP6, RPS2, RPL12, S100A6, RPL21, RPL15, MT-ND4, EEF1B2, RPL18, RPL23A, H3-3B, CFL1, RPL22, FTL, HLA-A, RPLP2, RPL10A, NACA, RPS13, MT-ND4L, PFDN5, RPL9, RPL27, RPS25, MT-ND1, RPL5, ATP5F1E, PTMA, HLA-E, RACK1, CALM1, EIF1, RPLP0, RPL38, RPL36, GAPDH, RPL3, TPT1, EEF1D, PPIA, ARHGDIB, RPS16, CD52, RPL24, UBA52, RPS6, RPL35, RPS3A, RPS9, SH3BGRL3, RPS5, PFN1, RPL8
Column: 41467_2022_30861_MOESM4_ESM.xlsx-Supplementary_Figure_5-FeatureName_7

Genes (62): JUNB, RPL12, LDHB, RPLP1, RPS3A, LITAF, CTSW, S100A6, FXYD5, GAPDH, HLA-C, CYBA, RPS6, CFL1, NOSIP, LSP1, JUN, RPS5, HLA-DPA1, SRGN, ACTB, RPL4, CD74, HCST, LTB, NFKBIA, RPL8, CLIC1, RPL5, CCL5, RPS8, GZMK, LEPROTL1, RPL34, CD8A, SMDT1, EEF1B2, FOS, EIF3E, SELL, S100A4, RPL11, IL7R, CST7, RPS12, PTPRC, RPS18, SARAF, SH3BGRL3, CD99, RPS28, HLA-DPB1, ARPC2, PFN1, ITGB2, RPLP0, RPL32, RPL13, MYL6, GNLY, NKG7, RPS13
Column: 41467_2022_30861_MOESM4_ESM.xlsx-Supplementary_Figure_6-FeatureName

Genes (61): RPS25, RPL13A, RPL18A, ARPC3, RPL22, RPL37, RHOA, RPL18, RPL7, IFITM2, RPS4X, RPLP2, RPL36, RPL19, HSP90AA1, RPS2, PLAAT4, TPM3, PSMB9, H3-3A, GABARAP, RPL10, ELOB, YWHAZ, HMGB1, HINT1, PABPC1, IER2, RPL17, PPP1R15A, RPL30, RACK1, CD8B, UBB, FTL, HLA-B, RPS23, SUB1, RPS21, DAZAP2, CD52, MYL12B, RPL39, HMGN2, TPT1, VIM, RPL9, GSTK1, OAZ1, B2M, RPL29, UCP2, EEF1A1, RPL3, SERP1, RPSA, RPL10A, CALM1, EEF2, NPM1, PPIB
Column: 41467_2022_30861_MOESM4_ESM.xlsx-Supplementary_Figure_6-FeatureName_1

Genes (62): COX5B, EIF3L, RPS14, RPL36A, HLA-E, ATP5MK, TRIR, ARF1, UBC, RPS27A, HLA-A, CD48, PSME1, SUMO2, HNRNPA2B1, COX6A1, RPS15A, GUK1, TMSB10, TMSB4X, EMP3, S100A10, COTL1, CHCHD2, RPL38, RPS16, MT-CO1, LCK, SRP14, IL32, RPS29, RPL14, RAC2, AHNAK, CALM2, SERF2, ANXA1, COX6B1, LY6E, RPS3, RPS26, NOP53, NME2, RPL6, FYB1, ATP5ME, RPS4Y1, RBM3, RPL28, UBL5, COX7A2, HSP90AB1, CAPZB, RPS9, NDUFA1, CD3D, PPIA, RPL41, ARHGDIB, RPL35A, CD3G, EIF4B
Column: 41467_2022_30861_MOESM4_ESM.xlsx-Supplementary_Figure_6-FeatureName_2

Genes (61): RPL31, MT-ATP8, EIF1, PFDN5, PTMA, CD3E, HNRNPDL, FTH1, ACTG1, RPS15, EIF3H, MYL12A, H3-3B, MT-CYB, MT-ATP6, RPS19, RPL21, COX6C, CORO1A, COX7C, FAU, TSC22D3, MT-CO2, ZFP36L2, RPL26, MT-CO3, IFITM1, RPS11, YWHAB, NACA, ATP5F1E, RPL27, RPS27, RPL23A, PRR13, COX4I1, UBA52, BTF3, RPS24, RPS7, BTG1, HNRNPA1, MT-ND2, ZFP36, MT-ND3, DUSP1, TOMM7, UXT, EEF1D, MT-ND1, MT-ND5, RPL35, RPL27A, RPL15, SRP14, RPL37A, MT-ND4L, C12orf57, RPL24, MT-ND4, RPL7A
Column: 41467_2022_30861_MOESM4_ESM.xlsx-Supplementary_Figure_6-FeatureName_3

Genes (63): TNFAIP3, MIF, EIF3G, GPSM3, EVL, UBE2D3, CNN2, ANP32B, SNRPD2, YBX1, TLE5, EDF1, CD69, RPS20, MZT2B, CIRBP, DDX5, APRT, CCNI, PPDPF, ATP5MC2, COMMD6, CD37, UQCR11, LIMD2, SSR2, KLF6, CXCR4, SRSF7, PCBP1, HSPA8, TMA7, ERP29, PNRC1, HIGD2A, SKP1, EIF3F, ATP5MG, SLC25A3, GMFG, SOD1, RPL36AL, ATP5F1D, ATP6V1G1, SLC25A6, EIF3K, DNAJB1, COXFA4, TAGLN2, TXNIP, RPL23, SRSF5, SSR4, CD7, CNBP, H4C3, OST4, ITM2B, LAPTM5, DUSP2, KLF2, UQCRB, SON
Column: 41467_2022_30861_MOESM4_ESM.xlsx-Supplementary_Figure_6-FeatureName_4

Genes (9): ARL6IP5, HNRNPA0, UQCRH, HMGN1, GYPC, NDUFB11, SEC61B, SLC25A5, ALDOA
Column: 41467_2022_30861_MOESM4_ESM.xlsx-Supplementary_Figure_6-FeatureName_5

Genes (18): TCF7, KLRC1, IFNG, PDCD1, TOX, SELL, LAG3, CXCR5, GZMB, CTLA4, IKZF2, CD27, CD28, HAVCR2, CD8A, TIGIT, TNF, CCR7
Column: 41467_2022_30861_MOESM4_ESM.xlsx-Supplementary_Figure_8-Unnamed_0

Genes (63): RPL13, RPS12, RPS2, RPS14, RPL39, H3C8, CXCL2, RPS29, RPL34, RPL28, MT-CO1, RPS13, RGCC, RPS24, HLA-B, TMSB10, PFN1, TPT1, RPS15, NUSAP1, MKI67, RPL11, EEF1A1, FTH1, RPL7A, CDK1, H3C7, RPL37, RPL30, RPL41, CENPM, RPL19, TMSB4X, ACTB, RPS4X, RPL29, RPS3, RPL6, H3C10, H2AC17, RPS19, RPL18, RPS15A, MT-CO2, RPL18A, RPL10, RPS28, MT-ND3, CCNA2, TNFSF13B, RPS7, RPLP1, H4C3, RPS23, RPS18, CENPF, H2AC16, RPS27A, RPL32, RPS27, RPS21, B2M, RPS8
Column: 41467_2022_30861_MOESM4_ESM.xlsx-Supplementary_Figure_9-FeatureName

Genes (68): ACTG1, MT-ND4L, MT-CO3, RPL37A, RPL21, EIF1, RPS16, RPS25, RPL22, RPS5, RPLP0, MT-ND1, CD52, SH3BGRL3, ZFP36L2, RPL24, DUSP1, IL32, LYZ, RPL23A, RPSA, HLA-C, RPS3A, RPL15, RPS6, UBA52, RPL38, VIM, HLA-A, PPIA, CCL5, PTMA, S100A9, FAU, IFITM1, MT-ATP6, HMGB1, RPL12, S100A6, BTG1, JUNB, FOS, RPL9, MT-CYB, GAPDH, S100A4, CFL1, CD74, RPL35A, RPL3, NACA, H3-3B, RPL36, S100A8, RPL14, RACK1, HLA-E, RPS9, RPL35, RPL8, RPL26, FTL, SERF2, RPL5, RPS26, ATP5F1E, RPLP2, RPL10A
Column: 41467_2022_30861_MOESM4_ESM.xlsx-Supplementary_Figure_9-FeatureName_1

Genes (63): COX7C, SRP14, RPL4, HINT1, HNRNPA2B1, MT-ND4, PNRC1, GNLY, GSTK1, TLE5, LDHB, CYBA, LAPTM5, RPS4Y1, MT-ND5, LGALS1, ARPC3, TMA7, EEF1D, COTL1, RPL36A, RPL36AL, COX4I1, UBC, BTF3, RPS11, FXYD5, CORO1A, CD99, ARHGDIB, PFDN5, S100A10, RPL7, ANXA1, RAC2, EEF2, HNRNPA1, PABPC1, ATP5MG, RPL27, HSPA8, CD8B, H3-3A, NFKBIA, TNFAIP3, TSC22D3, SLC25A6, MT-ATP8, ZFP36, PSME1, NPM1, JUN, SARAF, RPL31, CD3E, TOMM7, CALM1, ATP5MC2, TUBA1B, RPL27A, MYL6, EEF1B2, MT-ND2
Column: 41467_2022_30861_MOESM4_ESM.xlsx-Supplementary_Figure_9-FeatureName_2

Genes (8): C4A, C2, C7, C12orf57, C3, C5, C9, C6
Column: 41467_2022_Article_30861.nxml--Patient
Caption: Individual survival data of the SART3 peptide vaccine trialC1C2C3C4C5C6C7C8C9C10C11C12

Paper: PMC9166698
